Paper: PMC12884001 (part 3 of 4)
Source: Rummagene, which extracts columns of genes from supplementary tables. Genes are given as human symbols even where the study used another organism, and not in the table's order.

Column: JEV2-15-e70221-s004.xls-TableS6_scRNA_MCs_Cluster-low-grade_ccRCC_MCs
Genes (1141): ATP5MK, TIMP1, RPS27L, MT-ND5, SEPTIN11, RPL7A, MYDGF, LIMA1, BID, MT-ATP6, RPS5, PPARG, ATP5MJ, MGP, DLC1, HSPB1, EIF1, LCP1, GPSM3, BBOX1, ITGA1, RAMP3, CRIP1, NCOA4, KTN1, CAV1, RNF5, CCN1, RPL11, HLA-DRA, AKAP13, ENPEP, DCTN6, NHERF1, ANXA6, RPL38, PRDX3, STOM, EGFL7, ATP5MG, GSTP1, LY6E, REN, LAPTM5, CD36, SMPDL3A, RBCK1, MRPS6, SERPINA11, AP2S1, INHBB, ADGRL4, CD52, PLEKHH2, KCNE3, PFKFB3, S100A10, CD9, MS4A6A, FXYD2, OAZ1, CCL14, PPP1R14A, VAMP8, S100A11, NR4A2, TXNIP, PLIN2, STEAP4, SPARCL1, HYAL2, NDUFS5, ATP5PO, TSC22D3, NAAA, TCF4, ZNF706, ATP6V1B2, MRPL57, PFN1, ACTN4, CLIC4, PLEK, PTPRE, TOB1, ACAA2, SAT2, DSTN, SELENOW, TMCC3, PHACTR2, ECHS1, SQSTM1, GZMB, H3-3A, AEBP1, RPL21, CYTIP, EEF2, SEC61G, ARL4C, SPRY4, ARHGEF17, PDZK1IP1, MFSD1, CD81, S100A13, ADIRF, PNCK, ADSS1, SMIM24, CTNNB1, C1QB, JMJD1C, RB1, SLC38A1, RPLP0, RPL13A, SOCS3, PRELID1, VIM, SPINT2, MT-ND4L, GAPDH, ARGLU1, CRYL1, ARL6IP4, COL1A2, RPL32, SLC40A1, ZFP36L2, CFD, SPARC, PYHIN1, RNASET2, FILIP1L, TMEM204, PTMA, ANXA1, MT-ND4, RPL13, WWTR1, CD53, EMCN, BTNL9, ARHGAP29, BNIP3, CYP2E1, CTSB, COX6B1, KLF4, RPS21, WSB1, NDUFA1, RHOA, PLXDC2, RPL10A, GRB10, S100A8, CTHRC1, A2M, COX7C, IFNGR1, MYLK, CD83, STK4, EEF1B2, TMEM176A, ENO2, MICOS13, GADD45A, HLA-DMB, CAVIN1, CD3D, UQCRQ, THEMIS2, ARL4A, ASPA, ACTB, ALDOA, NEDD9, C9orf72, RAMP2, COX4I1, MSRB3, NR2F1, CLDN5, TFPI2, PGAM1, FLNA, COX5B, MYL12A, DOCK9, LGALS12, YBX3, DUSP15, NGFR, ECSCR, ID1, HLA-C, GZMA, NNMT, IDS, RPL8, GMFG, EIF5, PPP2R5C, DRAM2, RAB2A, CLEC2B, WTAP, MT-CO2, NRP1, RPS28, UBC, ANXA11, ARHGDIB, ACADVL, SLCO2A1, CLEC7A, UBA52, AXL, HSPE1, MIF, HYI, NAP1L1, JPT1, GJA1, PFKP, MXD1, CDC42, SOD2, CA2, RPS29, KCNE4, FCER1G, NABP1, CYRIB, BHLHE41, RPL41, CAMTA1, DUSP14, ANGPT2, UGT2A3, RGS1, PNRC1, OCIAD2, CCND1, CDC37, CTSS, CEMIP2, SAP18, RASGEF1B, ETFB, ACSL1, FCGR3A, CD44, MYH11, FUS, SEPTIN7, TGFB1I1, BTG1, RAP1A, LGALS2, AKR1B1, HNRNPU, GATM, RASSF4, STXBP2, CYC1, COL4A2, DDX3X, NDUFA2, ARPC5, CDC50A, INSR, RNASE1, TGIF1, AFF4, HLA-A, CUTA, JAG1, RPS15, SET, RPS19, CTSC, PDGFRB, OLR1, ENG, P4HB, RPL27, MYO1B, IFITM2, NINJ1, CX3CL1, SLC17A3, GGNBP2, UTRN, RPS18, COA3, CYB5R3, SYTL3, MFGE8, APOC1, CFLAR, COX7A1, LRRFIP1, GADD45B, KRT81, STX11, GPR34, LILRA5, GNAS, MAP3K20, GRN, HNRNPA3, BLVRB, PLOD2, PCBD1, PLS3, PDLIM1, RPL15, ESM1, SERPINA1, CALM2, LBH, PEBP1, UQCRH, INSIG1, SLC38A11, SPTBN1, SMIM30, AGTR1, MT-CO3, PHPT1, CRISPLD2, ETS1, CA9, OST4, LY86, VAMP5, S1PR1, CEBPB, CMTM6, GSTA1, PPDPF, AP2M1, LITAF, CALM1, CD93, SBDS, CTSH, AP1S2, MAP3K13, TMEM91, APLP2, CAVIN3, LHFPL6, MAP1B, NCOA7, NUDT16, RPL28, FCGRT, DUSP12, ABRACL, NDUFB10, TIMM13, GK, UQCR10, COL4A1, BTF3, MEF2C, CLMN, CALCRL, FTH1, UNC5B, CDC34, PRUNE2, ADAMTS1, HSPG2, TMSB10, NAT8, LDHA, FABP4, TMEM243, SORBS2, TPM1, NDUFC1, POMP, BAX, CAVIN2, NMB, NACA, IFI16, RPS10, CARHSP1, MYL6B, NASP, RPS24, RPL24, RAB31, SMAP2, IVNS1ABP, RNF181, MS4A4A, CCDC85B, ARPC3, RPS20, IRF1, HSPA8, LDHB, QTRT1, LGALS1, MTPN, THBD, CAV2, AIF1, HLA-DQA2, TINAGL1, EGLN3, TPM3, ACTR2, RGS11, LIMD2, PODXL, FCGR2A, BGN, UBE2D3, HILPDA, MCL1, SRGN, RNASE6, TPI1, PTPRCAP, CD59, PYURF, DYNC2I1, G0S2, CSF1R, CNDP2, HLA-B, ECH1, COL18A1, CPE, CYRIA, S1PR3, RPS27, MGLL, OLFML2A, DDIT4, HCFC1R1, CD37, BEX3, YPEL2, DNPH1, TRA2B, JUN, PAG1, ANXA4, RPS4X, PRF1, SKIL, VSIR, SYAP1, RPL23, ATP1B1, JUND, ADGRF5, TCEA3, BCL2A1, RPL31, TSPO, RNF115, RPL36AL, BHMT, TXN, PGK1, PPT1, CALD1, RPSA, C12orf75, FSTL1, GADD45GIP1, FXYD5, NAMPT, MT1A, TBL1XR1, AKAP12, RPS8, B3GNT5, PTP4A2, TIMM8B, ETS2, FGL2, DLL4, GLIPR1, PCBP1, ID2, PGRMC1, TIMP3, CD151, RPS11, BTG2, SOX4, GNLY, RPL23A, ADM, TNFRSF14, PLK2, AKR1C3, SLC11A1, FLT1, ENPP2, CD34, SDS, NDRG1, NPM1, UPP1, EFNB2, C1orf162, CXCL14, HIGD2A, CSRP1, CST3, CYB5A, YWHAH, RPL9, CRIP2, IER3, PRKAR1A, CXCL3, SLC7A7, MPC2, KANK2, TMEM258, HNRNPA2B1, PYCARD, CATSPERE, ATP5MC2, ACTA2, CCL21, TACC1, TUBA4A, PDE4B, SELENOH, COL3A1, PLAC8, PRDM1, TYMP, MARCKS, MS4A7, DNAJB4, EIF4A2, RPL37, NFKBIZ, PCDH17, PPP1R10, CHD1, UCP2, CRYAB, DUSP16, RGS2, CYBA, CYBB, HMGB2, TSPAN12, MSN, KLHL23, RPS27A, CSTB, APP, JUNB, LIPA, MAT2A, OSTC, FOSB, PLP2, HNMT, MRPL23, NPC2, APEX1, S100A6, RPS23, TUBA1B, ZBTB16, DUSP11, SMIM26, METTL26, SLC25A5, TENT5A, FRZB, TSTD1, MYH9, RPS15A, NDUFB2, MAFB, ZFTRAF1, RHOG, LAMTOR4, NBN, PRXL2A, PHB1, TPPP3, SLC38A2, KDM6B, SAMSN1, LDB2, CXCL2, BCLAF1, MSR1, NOTCH4, CCL4, CKB, RSRP1, CISD1, NR4A1, GLUL, ITM2C, ID3, SLC38A12, BNIP3L, CSF2RA, AKIRIN2, LTA4H, HLA-DPB1, FYB1, RPS26, EBF1, RRBP1, TJP1, PNN, RPL27A, COX4I2, RPL6, CNN1, KDR, SLC12A2, CD48, CD74, GPX1, MT1M, GNAI2, EREG, EEF1A1, LYZ, CXCR4, CPM, RPL12, NOP10, PLAUR, PIK3R3, GPR65, KLF10, RPL29, ITGB2, SMS, HMGN1, EDNRB, MTHFD2, EVL, POLR2I, CARD16, RPL36A, FNBP1, LY96, RPS7, CELF2, FTL, RPS2, DEFB1, RPL5, LTBP1, TAGLN, LIFR, TAPBP, ANG, ZNF331, ARRB2, SEC14L1, HINT1, PPP1R15A, MAGI1, MT-CYB, RNF149, MGST2, FOS, SH3BGRL, TM4SF1, RPL22, HSP90B1, B2M, COL14A1, CDC42EP2, RAC2, PLVAP, RPS16, MAP3K7CL, ZFHX3, KHK, SGK1, USP53, CD69, VDAC1, IER2, RACK1, CCL3, RPLP2, ITGA11, RPL7, CCL2, RGS10, THBS1, DBI, RGCC, KCNAB1, APRT, KCTD12, IRAK3, ADAMTS9, PHACTR1, RPL37A, TNFSF13B, GPX4, RNF130, HLA-DMA, NKG7, BHLHE40, SLIT3, NOL3, MZT2A, PHLDA1, EGR1, CD68, SLC2A3, TNFAIP2, RPS19BP1, DARS1, ATP5ME, RIDA, LPP, CYSTM1, MT-ND3, CMBL, SERINC2, MYL9, SERP1, TGFBR2, RPS12, SLC1A3, SERPINB9, LIMS1, H1-0, CDK2AP2, PKM, COL5A2, C1orf56, GUCY1A1, FN1, ARHGAP18, EVI2B, SDC2, C1QA, TMEM256, IGFBP5, DNAJB6, CACYBP, RPL30, GZMH, UBR4, TSC22D1, SERF2, RAB3IP, RPL18A, TNIP1, PTPRB, CLN8, NLRP3, KDELR1, DUSP23, PTPRG, CSRP2, VCAM1, RPL39, CCNH, SELENOM, RTN4, RBP7, S100A16, HLA-E, CFP, MACROH2A1, RPS9, TMEM176B, LEPROTL1, PROS1, LILRB2, PIK3R1, RGS16, COL1A1, H2BC12, GOLIM4, HLA-DQB1, GSN, CD55, EDF1, KLRD1, ITGB1, TMSB4X, SEPTIN4, TNFRSF1B, COL6A2, ASAH1, GNG11, NID1, NFKBIA, SKP1, RPL18, EIF4G2, MT1E, CD247, EID1, GLRX, SLC3A1, CCL5, TPM4, IGFBP4, RARRES2, HIGD1B, NOTCH3, SYCE1L, ELF1, PSMB9, HIPK2, CD70, STC1, ESAM, FAM162A, CD46, DDT, TLN1, LYST, CDH6, MZT2B, PRMT9, ZC3HAV1, GPX3, HES1, HPCAL1, ERRFI1, ITPRIP, FRMD4B, KMT2E, CA12, GEM, RBP5, MAP3K8, ZFP36, DPYSL2, CIB1, CTSD, NR4A3, EMP1, C5AR1, CREM, TBCA, PTP4A3, COX8A, RPS13, MYL12B, CKS2, NDUFB7, BIRC3, ACTN1, PILRA, FCN1, CXCL16, PTK2, LAMTOR5, NAA20, PABPC1, ARPC2, ECE1, IFI27, SPON2, RAB11A, RBPJ, RPL3, PDLIM3, PGLS, IFI30, NFKBID, NGF, RPL36, STK17B, COXFA4L2, SHMT2, TPT1, SELENOP, RPS4Y1, LRP1, FHL1, ARPC1B, ZFAND5, RSL24D1, RAPGEF5, UBA2, HSPH1, SLC16A3, FGFBP2, ZFP36L1, RPS25, VCL, VWF, HLA-DQA1, ADM2, RPS3A, UBXN4, ARHGEF7, RPS6, ISG20, FGR, SEC11A, AK1, PRDX2, TMEM47, EFNA1, LMNA, RPLP1, HIF1A, ECHDC2, CST7, ISOC2, TIMP2, BCKDK, MRPS34, FABP5, MCAM, COXFA4, SH3BGRL3, CCNL1, APOLD1, ATP5IF1, HSPA1A, TM4SF18, KLF6, MT1X, NFIB, GZMM, ATP6V0B, RGS5, SLC31A2, RPS14, PPIA, PLPP3, TKT, UGT2B7, MARCKSL1, POLR2L, PRR13, KLRB1, FBXO17, TOMM7, PRDX6, CLEC12A, ELOB, PLEKHA1, RORA, TFPI, CD163, SERPINH1, MT-ND1, GJA4, ATP5F1E, PRDX4, ACAT1, CLU, IGFBP7, CCDC146, ANXA5, ILK, HCLS1, HLA-DRB1, ITGA6, RPL34, NUPR1, DEPP1, CDC42EP3, CNPY3, ALDH1A1, IGFBP3, MGST1, FOSL2, SLC25A51, AKR1A1, YWHAE, CDH5, BICC1, FXYD6, TAF1D, DKK3, THY1, LST1, PSAP, CHMP1B, S100A9, EPS8, ZEB2, HBEGF, RILPL2, SRSF5, ITM2B, EIF4EBP1, RASD1, FAM177A1, HSPA1B, TMEM205, KLF2, PHLDA2, CD14, CLTRN, ANXA2, EPAS1, HCST, H2AC6, ATF3, MT-ND2, PPP1R16A, S100A4, PALLD, ADAMTS4, MT-CO1, PLAC9, COTL1, MGST3, TNFAIP3, HLA-DPA1, CNIH4, GPR183, TSPYL2, RPS3, CD7, FKBP1A, CANX, CDC42SE1, PLAAT3, TMBIM6, RPL19, IL32, HLA-DRB5, DUSP1, CD47, RIPK2, VKORC1, SNCG, RPL10, COX6A1, MYL6, FAU, BKGD, RPL35A, HLA-DQB2, SPP1, VCAN, SDCBP, COL6A1, IDH2, CCND3, ADI1, ATP1B3, UBE2K, TYROBP, MNDA, ANGPTL4, VEGFA, OAZ2, NR2F2, HERPUD1, CMC1, PMAIP1, H3-3B, KRT18, RGS21, SLA, LPAR6, H1-2, TNFRSF12A, MGAT1, LSM5, REL, PDGFD, KRT8, PRSS23, CORO1A, PDLIM5, ADISSP, RNF144B, SARAF, YBX1, MEF2A, NUFIP2, LMAN1, H2AZ1, LSP1, SPRY1, ENO1, TPM2, ELL2, UACA, DAB2, IL1B, PFDN5, RHOB, IRS2, SERTAD1, C1QC, NFE2L2, RPL26, GLS, CRIM1, ICAM1, MT2A, PGF, CTSW, RPL35, CXCL8, CRYZ, PTPRC, PLN, SERPINB1, CFDP1, KCNJ8, KLF9, FNDC3B, PDLIM7, EMP3, SAT1, ACTG1, PLPP1, NDUFV2, PDK4, MPRIP

Column: JEV2-15-e70221-s004.xls-TableS6_scRNA_MCs_Cluster-high-grade_ccRCC_MCs
Genes (1071): ALDOA, ATP5F1B, UBE2S, RHOC, UBL3, KRT81, CAPG, SH3BGRL, IMP4, LGALS2, HSP90AA1, TMEM18, MPC2, RPS12, ANXA2, ITGA1, SLPI, SET, ARHGAP29, FLNA, HSP90B1, PTHLH, EREG, HNMT, GADD45B, DUSP11, PRR13, PLAAT4, DPM1, IARS1, H2AZ2, CXCR4, BIRC3, TMEM205, CKAP2L, KRT19, CA12, GADD45A, TACC1, MZT1, ESAM, RPL36, RPL18, ACSL1, TGFBI, RAC2, H2AZ1, H3-3B, SRGN, RPS28, TOP2A, FOS, ELF1, TMEM91, IER3, PA2G4, TUBB4B, COL4A1, TYMS, ELL2, CARHSP1, PLS3, PSENEN, NPC2, CCDC167, CXCL16, ENPEP, PPP1R16A, RPL41, RPS23, OGA, LGALS1, SRSF7, PDZK1IP1, CCNA2, RANBP1, RPL39L, TXNDC9, HLA-DPB1, KCNA5, LRRC41, LAPTM5, MEF2C, SERP1, COMMD4, CRIP1, UGT2A3, STMN1, BST2, TXN, PTBP1, G0S2, CD52, RPS19, RRS1, CYBA, GPX1, TKT, CXCL2, TMSB15A, ATP5IF1, IGFBP5, ARPC2, FBXO32, HCFC1R1, CD2, COX7A1, C19orf53, ATP1A1, EFNA1, TFPI, LDHA, FUS, TNFAIP3, DNAJB1, BIRC5, ADAMTS4, PLEKHA5, IGFBP3, CD48, NDUFB2, STXBP2, ARPC5, TUBB6, IGLL5, MKI67, VCAM1, CLEC12A, ZFP36, PLEK, PFN1, RGS11, NBL1, DARS1, TPM3, EIF5A, ATP5MC3, MRPL40, TMEM176B, SEPTIN8, MT1M, IFITM3, MYL9, APOLD1, SFPQ, HLA-DRB1, TRIM55, PDLIM1, PTK2, ACTG2, SMPDL3A, SDC2, SPINT2, COXFA4L2, DBI, SRA1, LMAN2, SNRPE, C1QC, LCMT1, CAVIN1, PDAP1, VKORC1, DYNLT2B, RAN, AOC1, MRPL51, WDR11, PPIA, JPT1, CYB5R3, VAMP8, CLTRN, RPS7, TXNDC17, TUBB1, MND1, THBS1, SZRD1, ERRFI1, TPT1, SARAF, RND3, FABP5, MAGED2, SNRPB, RPL18A, RBP1, CENPW, NFKBIZ, AURKA, CCNB2, ACTA2, MAPRE1, CSPG4, POLR2J, CCND2, EIF2AK4, TPI1, EEF1B2, KCNMB1, MT1G, PTPRC, C1R, ECT2, AK4, RPL26, ATP5F1E, SGK1, CD9, HP1BP3, COL6A1, RPSA, CANX, RPLP1, FYB1, MT2A, PHPT1, ACTN4, RPL13, CAMK2N1, DEPP1, DAB2, TYMP, RGS16, HSPA1A, NOTCH3, TCF4, GLUL, RPL24, CD151, PFKP, MT1F, S100A11, TIMM17B, PIMREG, MORF4L1, P4HB, SLIT3, PMVK, BHMT2, WDR1, CFD, PRKAR1A, CCDC107, MYLIP, C5AR1, PLAC9, ARPC1B, VDAC1, TGFB1I1, TLN1, TPM2, INO80E, IGFBP7, GOLIM4, CCL20, GMFG, TMED9, AP2S1, ISG20, ERGIC1, GAL3ST1, SURF4, THBD, NDUFAF3, H4C3, MYDGF, HLA-DRB5, PTTG1, HLA-DMA, MS4A7, MIF, ATOX1, DKK3, RPL21, ACTB, MZT2B, BUB3, PGF, COX6C, PLAUR, KPNA2, UBA52, MYH11, PDLIM3, KRT8, CCNL1, RRBP1, MAD2L1, CCDC102B, KLHDC8B, TK1, CTSB, SHMT2, RPS27A, DUSP12, C1S, RPL31, TINAGL1, MFGE8, ID2, COXFA4, PDGFRB, CST3, OLFML2A, REEP5, PRC1, LMNA, UBE2T, FAABTP, LHFPL6, ATP5MC2, FABP7, JAG1, CORO1A, SNCG, CNN1, YBX1, COL1A2, ECH1, ANPEP, MAFB, AQP3, MID1IP1, RRM2B, LMNB1, IL32, DUSP23, SPOCK1, RNASET2, MSRB3, MARCKSL1, SMS, PRUNE2, CMC2, CNDP2, CBX5, CDCA8, DUSP4, AKR1B1, UBE2K, CTSD, PTTG1IP, CD3D, PTP4A3, FTL, S100A16, SH3BGRL3, RPL11, NUDT1, PLN, DTYMK, SMAP2, S100A1, MTMR6, MRPL33, CLDN7, SNU13, H2AX, MAP3K20, PYCARD, COX7B, RASD1, FCGRT, DUSP14, S100A4, STING1, GZMK, ZMAT2, RPL9, BOLA3, ISOC2, ACTR2, FGL2, KDM6B, RPS2, HERPUD1, POLDIP2, TESC, EGR1, GPR15LG, CHD2, BANF1, BTG1, GUCY1B1, HNRNPR, TIMP1, MDK, MORF4L2, CDC42SE2, OST4, DUSP1, MRPL13, ITM2B, JUN, ANLN, TGFA, ARPC5L, AP1S1, COX7A2, SEZ6L2, TMPO, NKG7, CLIC1, MYL6, DNMT1, ETS2, SEPTIN11, CAVIN3, CSRP2, NDUFB1, CIAPIN1, RPL34, RPL28, LYZ, FN1, CREM, CFL1, HLA-DMB, PPP1R15A, AK1, TSC22D3, GGH, GTSE1, RPS25, ST13, SEPTIN4, RSRP1, PTMA, PTPRCAP, PDLIM5, CMBL, CENPM, FRZB, CD63, FXYD2, CAPZA1, SAT1, HSD17B10, TNFRSF12A, ITGB1BP1, ADAP2, RPL37, CD14, PPIB, TSPAN11, TMEM106C, EWSR1, MLF2, ZWINT, HPCAL1, AGRN, PRDX3, HLA-DRA, TPPP3, ID3, C12orf57, RILPL2, MT-ND4, NRP2, SKA2, TUBA1C, MAP1B, DDRGK1, RNPS1, HLA-DPA1, KNSTRN, GATM, HNRNPA1, VIM, HM13, SIKE1, PDK4, TNFAIP6, STMN3, RPS29, IRF1, FAM162A, RBCK1, LSR, PPP1R14A, LMOD1, VMP1, CYREN, C19orf33, RPS14, CD83, CISD1, S100A8, ZC3HAV1, NDUFC1, LGALS12, UQCRQ, PRSS23, TPX2, COX4I1, CCDC124, COL5A2, CENPU, HLA-DQA1, NUP62, RPS6, SPCS3, TFPI2, THY1, CAV1, OAZ2, HSPA1B, EHD2, BSG, APRT, APOBEC3B, CALM3, ANP32B, RARRES2, SPARC, CLU, AP2M1, MGLL, RPL36A, FAM241A, SLC2A1, GPI, NGF, TYROBP, CRYZ, RPS20, CYCS, LITAF, COL3A1, PKM, MTFR1L, CD44, RPS9, CXCL3, HSD3B7, CKAP2, SPP1, RPS19BP1, EEF2, PLP2, IFT25, ALOX5AP, INF2, MT-ND3, EGLN3, TANK, FKBP1A, TSC22D1, RPA3, MACROH2A1, CKLF, GALE, IER2, MAP1LC3B, ATP1B3, GPX3, NUSAP1, NUTF2, S100A10, ARHGDIB, CYRIB, CCL3, TSTD1, SLC6A8, PCBD1, COX5B, PRDX4, HSBP1, ARPC1A, C1orf162, FAM174A, CYB5A, HSPA5, CELF2, HCST, CKS2, RPS15A, GLRX, KDELR2, EIF4A2, NHP2, LST1, COX7C, PHB2, SORBS2, FXYD1, COTL1, ASPM, SPARCL1, LAMTOR5, DEPDC1, NACA, PAX8, PARK7, PLAAT3, ELOB, TPM4, LBH, EID1, ZBTB16, MT-ND1, RBP5, EZR, ANGPTL4, UBE2C, GJA4, CES2, MYL12A, GPSM3, CAV2, CD55, TRIP12, NR4A2, CLDN4, HIGD1B, LBR, PBK, ZFP36L2, ADISSP, KRT18, ATP6V0E1, CKS1B, SYPL1, HMGB1, EVA1A, CD163, TUBB, SMIM26, HSPD1, CDC25B, JUNB, PLXDC1, CSRP1, SMC4, C5orf15, NFKBIA, FCGR3A, MAP3K7CL, EMP3, SERPINE2, IKBIP, VEGFA, HSPB1, C1orf54, ATF3, DDX39A, SOD1, BGN, RHOG, RAD51AP1, PNRC1, PGAM1, MYH9, ADAMTS5, CIRBP, HMGB3, IQGAP1, GSTP1, AURKB, RRM2, HSPA6, FCN1, POMP, MRPL55, AEBP1, FHL1, TMEM176A, SPTBN1, RHOA, BCL7C, PCLAF, WFDC2, CNN3, SEPTIN7, SEC61G, TSPO, UBE2V2, NDUFA12, APOL1, BUB1, SNRPD1, HMGN2, TRAM1, FNIP2, DMKN, TNFSF10, AKR1B10, SDCBP, HSPE1, TNFRSF1B, CAPRIN1, UACA, LY86, ZNF331, EIF4EBP1, ASPH, MAP3K8, SLC37A4, PHLDA1, CCNH, HJURP, CMTM6, ARL6IP1, RACGAP1, PON2, MT-CO2, KDELR3, SLC38A1, CTSL, DSTN, BTG2, FAT1, RPL36AL, RACK1, NINJ1, IFI27, PMAIP1, HLA-DQB1, KCNE4, PSMD14, CA9, C1QB, C1orf56, RPS24, MYO1B, NNMT, S100A13, CAPN12, MTLN, BCL2A1, NOL3, UBE2L3, PFDN5, TCEA3, MXD3, ANXA4, TAGLN2, NPM1, CENPH, TUBA1B, CATSPERE, MT-ND5, NUPR1, MGST1, FTH1, RPS3, KLF6, HNRNPH1, UBR4, ATP5MK, SPC24, SAA1, CTSS, HILPDA, SNRPG, LAMTOR2, METTL26, CBX1, GPBP1, PRKDC, RNASEH2A, RPS5, SERPINA1, HINT1, LPP, ACTL6A, TMSB4X, PARPBP, PRDX2, LSM5, EIF3K, CLEC2B, CD69, CD36, FHL2, NUCKS1, TMEM9, BNIP3, CRISPLD2, CCDC85B, CENPF, ANXA11, SOD2, ACTN1, MT3, BCAM, FXYD5, MARCKS, UQCR10, PGK1, GEM, TIPE1, MICOS10, TMEM37, ADM, COL1A1, ITGB3BP, CPE, TM4SF1, MZT2A, PDCD5, EDNRB, LAPTM4A, AXL, CSTB, CRYAB, MT1X, SDC1, LY96, RPL30, RPL7, AIF1, ADIRF, NDUFA2, MGP, EIF4A1, DEK, IFT22, MT-ND2, HMMR, WSB1, S100A6, GSN, ATP5MF, SSR3, ABI3BP, POLR2L, TPM1, PPP1CA, RPS21, CDC42SE1, TMBIM6, TMEM243, FRMD3, RPS11, COX6A1, PDIA6, DDIT4, BRIX1, SERPINH1, LTBP1, TNIP1, SELENOW, EPAS1, SERINC2, MT-CO3, RHEB, PCOLCE, CIB1, LRR1, TMSB10, ATP1B1, CDKN3, HMGB2, PERP, CDK2, SYS1, STK4, ARF4, PLOD2, ENO1, RHEX, GNG5, COL6A2, CHMP1B, RPLP2, SAMSN1, ANXA1, SMC2, SERPINB1, NDRG1, PLIN2, SLC25A5, SPC25, FILIP1L, SELENOM, YWHAZ, RGS1, RPL27A, CALD1, ITM2C, MRPL23, RPS18, TAGLN, H1-2, S100A9, PRDX1, ZYX, UBC, UGT2B7, SERTAD1, MGST3, PTGES3, C1QA, MCM7, YBX3, GPR183, CD68, MS4A6A, SDC4, TGIF1, CTNNB1, FCER1G, SCAND1, KIF2C, SLC11A1, CDCA3, CPM, ELOC, DNAJC9, DYNLL1, MYL12B, NIT2, PPM1G, PSAP, ITGB1, DEFB1, ASPN, EZH2, PDIA4, LSM4, MRPS6, ID1, BHMT, FOXM1, S100A12, SERF2, PTN, RGS5, ADAMTS9, DDX3X, CST7, SERPING1, QTRT1, CD70, NMU, MT-CO1, PDIA3, GAPDH, LTB, CD37, CBX3, ARPC3, GRN, ADAMTS1, IL1B, NAMPT, SOCS3, EVI2B, RPS27L, LMAN1, RPL10, IDS, SLC2A11, RDX, CP, H2AJ, CRIP2, STAMBP, PGRMC1, HIGD2A, MT1A, PRELID3B, CXCL8, RGS21, UQCC3, RAD21, MT1E, MT-ND4L, APOC1, CALR, HNRNPA2B1, MCAM, NLRP3, SLC25A6, FOSB, ALDH1A1, PRELID1, PRXL2A, SPRY1, ISG15, HMGN1, MTHFD2, NFKBIL1, COL4A2, TMEM160, ACTR3, DAG1, IFITM2, CEP55, COX8A, FXYD6, NOP56, TSPAN1, ADRM1, BLVRB, LSM7, MRPL57, SPON2, OLFML2B, COX4I2, BNIP3L, IL6ST, CDK2AP2, CXCL14, MLEC, HAT1, MT-ATP6, ANP32E, ZFHX3, SRP9, PTEN, TBL1XR1, SERPINF2, TUBG1, ANGPT2, CCL4, NME1, TXNIP, RPL39, CDC20, CCDC14, CDK1, GNG11, TRAPPC1, PRDX5, CRIM1, ZFP36L1, HLA-A, CCND1, DDT, SDHA, DYNC2I1, CDKN2A, CCDC34, CALM2, KIF20B, MT-CYB, GTF3A, BCAP31, UQCRB, CCNB1, COL18A1, SLC16A4, LY6E, SSNA1, RGS2, SLC16A3, SLC12A2, CAPN2, REL, RPL32, CCL5, OAZ1, RPLP0, ITGB2, CIAO2B, MCL1, CAMK1, RALB, PDLIM7, MYLK, LGALS3, PPDPF, BEX3, CD59, OCIAD2, PSRC1, CD74

Column: JEV2-15-e70221-s008.pdf-0-C7
Genes (5): UMOD, CD74, RPS19, GAPDH, VEGFA

Column: JEV2-15-e70221-s001.pdf-0-NDUFA4L2
Genes (47): CCL5, DCN, A2M, MT1X, IRF4, COL1A1, CXCL8, LYZ, MS4A2, SPRY1, JCHAIN, CRYAB, POSTN, CD52, PECAM1, APOE, GNG11, HPGD, TPSB2, MGP, CXCR4, CPA3, AREG, CD74, CTSG, CLU, TSC22D3, COL3A1, COL1A2, TPSAB1, SPARC, FXYD2, GZMA, FABP4, CD69, HPGDS, CD24, DEFB1, APOC1, GNLY, SPARCL1, FN1, SAMSN1, LUM, IFI27, ATP1B1, CCL4

Column: JEV2-15-e70221-s001.pdf-2-TFPI2
Genes (70): DUSP1, MGP, CP, CRYAB, GPX1, CCDC146, CD24, FN1, RPL14, APOC1, UGT2B7, LCN2, KLRB1, C1QC, TIMP1, COL1A1, EIF5A, RPS27, C1orf56, TXN, PGF, DCN, RPL29, SERPINA1, LRRC75A, TACSTD2, IGFBP5, DEFB1, IGFBP3, TSC22D3, PDK4, VIM, S100A6, SPARC, FABP7, NAT8, CCL5, HILPDA, KRT19, APOE, PHKG1, AKR1B1, CXCR4, COL3A1, CCL4, ANGPTL4, RPL21, HSPA1B, WFDC2, LGALS3, SRGN, HINT1, C1QB, CD74, CEBPD, DEPP1, NDRG1, ADIRF, ATP1B1, CLU, GSTA1, COL1A2, SLC3A1, GSTA2, COL6A2, RPL32, TMEM176B, IGFBP6, IGFBP7, C1QA

Column: JEV2-15-e70221-s001.pdf-2-Unnamed_7
Genes (31): COXFA4L2, LY6E, HINT1, CD24, DEFB1, PTMA, PLIN2, TMSB4X, LDHA, GPX1, GSTA1, TMA7, TPI1, ANXA4, RPL21, FABP7, TMEM176A, PGK1, RPL7, BNIP3, ENO1, RPL32, ACTB, GAPDH, RPL29, CRYAB, S100A6, CTSC, TMEM176B, WFDC2, UGT2B7

Column: JEV2-15-e70221-s005.pdf-0-CD9
Genes (32): LUM, SPARC, C1QC, WFDC2, GNLY, RHCG, GZMA, TIMP1, PECAM1, SH3BGRL3, MGP, DEFB1, COL4A1, APOE, IFI27, FN1, C1QA, IGFBP3, ACTA2, COL1A1, CCL5, CCL4, PLVAP, STC1, NKG7, KRT7, FXYD2, IGFBP7, S100A4, PVALB, TMSB10, CD52

Column: JEV2-15-e70221-s005.pdf-1-DHRS2
Genes (50): TPT1, JUND, WFDC2, ALDOA, H2AZ1, JUNB, EIF4A2, LDHA, DEFB1, ATP5F1B, LGALS1, CRYAB, RPS26, ATP5F1A, RPS27, SST, C1QB, ATP5F1E, MT2A, CD9, RPL31, APOC1, CD74, RPL23A, NUPR1, UBE2S, RACK1, GNAS, PTTG1, TMSB10, ATP5MG, ATP5PO, RHCG, PLAAT4, RPS17, SELENOP, CXCL10, HERPUD1, TNFRSF11B, RGS16, SELENOM, HMGB2, CCDC141, TAF1D, TXNIP, S100A6, ATP5PF, C1QA, RARRES1, RARRES2

Column: JEV2-15-e70221-s005.pdf-1-Unnamed_6
Genes (22): RPL31, RPL23A, VIM, JUNB, TMSB4X, ATP5MJ, MAL, ATP5F1E, ATP5MG, RHCG, ACTB, DUSP1, COX6C, ATP6V0D2, IFITM3, SELENOP, FOS, ATP5F1A, RPS17, TMSB10, ATP5F1D, FXYD2

Column: JEV2-15-e70221-s009.pdf-0-NKG7
Genes (37): CD9, RGS1, KLRD1, JCHAIN, CXCL8, CD74, HERPUD1, SAT1, IGFBP3, MYL9, CCL4, RGS13, KLRB1, CMC1, GZMB, LMNA, GZMH, CALD1, ADIRF, CD52, CCL3, SPARC, TAGLN, INSR, TSC22D3, CD3D, LYZ, HPGDS, CCL5, ENPP2, CXCR4, MS4A1, RGS2, PLVAP, BGN, IL7R, PGF

Column: JEV2-15-e70221-s009.pdf-2-ZFP36
Genes (59): COL4A1, TPM1, ESM1, STC1, BTG2, DSTN, IL1B, TAGLN, NFKBIA, TPPP3, CCL3, C1QA, CCL4, RPS8, CD36, LST1, CCL2, MT1X, S100A9, AIF1, MGP, ITM2C, LYZ, GZMB, FTL, TPM2, RASD1, KLRB1, RPL36, TYROBP, CCL5, RGS5, VWF, S100A10, IGFBP5, COX4I2, S100A4, THY1, CRYAB, REN, SPARC, GJA4, INSR, MYH11, FXYD2, NKG7, RGS1, GEM, PLVAP, HSPA1A, ACTA2, JUNB, CXCR4, GNLY, MYL9, LHFPL6, CD74, TMSB10, CXCL8

Column: JEV2-15-e70221-s009.pdf-2-Unnamed_7
Genes (30): NNMT, S100A10, B2M, MYL9, CYB5A, TMSB4X, ACTA2, LGALS1, ADIRF, CRYAB, TPM4, VEGFA, EEF1A1, ID3, NUPR1, RARRES2, SPP1, CALD1, HILPDA, THY1, TPPP3, ACTB, ATP1B1, TMEM91, RGS5, PDK4, MGST1, EGLN3, DEFB1, BGN

Column: JEV2-15-e70221-s003.pdf-0-CD2_SRSF7_IL32
Genes (49): CD74, PRF1, CD83, NKG7, CLU, HPGDS, KLRD1, FGFBP2, CCL4, KLRB1, RGS5, C1QA, LMNA, SPRY1, MGP, GZMK, IGFBP5, TPM2, SPARC, TYROBP, LYZ, CD79A, DUSP4, CALD1, GNG11, C1QB, SSR4, MT2A, GNLY, CST3, RPS8, MYL9, ESM1, TPSAB1, LAPTM4A, COXFA4L2, ADIRF, GZMB, CD9, RAMP2, IGFBP7, CPA3, CD27, TAGLN, CD3D, CD69, XBP1, IFI27, FTL
